Paper: PMC12713049
Source: Rummagene, which extracts columns of genes from supplementary tables. Genes are given as human symbols even where the study used another organism, and not in the table's order.

Column: ADVS-12-e03576-s001.pdf-0-Cytokines_name
Genes (7): CCL2 CXCL9 CCL3 IL6 CXCL10 CXCL1 CCL5
